Paper: PMC6245571
Gene lists read by software from the paper's tables and supplementary files (Rummagene). Names were converted to human gene symbols, whatever the organism studied; row order is not kept.

Column: emss-80278.nxml--Unnamed_0
Caption: rodent species (see Introduction). Fig. 2 summarizes the pathways of mammalian arginine metabolism, and **Table I**  Expression levels of transcripts encoding enzymes associated with arginine metabolism and the production of NOSheepGene NameARG1ARG2ASLASS1GCH1NOS2OATODC1PTSSLC3A2SLC7A1SLC7A2SLC7A5SLC7A7SPR
Genes (15): ARG1, ARG2, ASL, ASS1, GCH1, NOS2, OAT, ODC1, PTS, SLC3A2, SLC7A1, SLC7A2, SLC7A5, SLC7A7, SPR
